Paper: PMC7921432
Gene lists read by software from the paper's tables and supplementary files (Rummagene). Names were converted to human gene symbols, whatever the organism studied; row order is not kept.

Column: 41598_2021_84190_MOESM1_ESM.docx-0-Gene
Caption: revealed that three of the 64 immune-related DEGs were significantly related to OS (Table **S1**)  Supplementary Information
Genes (51): ANXA1 ARTN AZU1 BACH2 BLNK C1S C2 C3AR1 C7 CARD11 CCL1 CD22 CD226 CD274 CD40LG CFD CLEC4C CMKLR1 CR1L CR2 CSF1 DEFB1 FCER1A HFE IL7 IRF4 LBP LGR6 LILRA4 MNX1 OSMR OTUD7B PDE4B PDGFB PEAR1 PLCG1 PLXNA4 PROS1 PTGER3 PTK2 PYCARD RARRES2 RNASE3 ROBO1 SEMA3C SEMA6C SKAP1 SLAMF7 THY1 TNFRSF21 UBASH3A
